Paper: PMC6378232
Gene lists read by software from the paper's tables and supplementary files (Rummagene). Names were converted to human gene symbols, whatever the organism studied; row order is not kept.

Column: JCMM-23-2052-s004.docx-0-Genes
Caption: extension at 72°C for 30 seconds. All oligonucleotide primer sequences are presented in Table **S1**  Click here for additional data file
Genes (8): HOXB4, POU5F1, TH, MBP, GAPDH, SOX1, PLAG1, GFAP

Column: JCMM-23-2052-s004.docx-1-Name
Caption: extension at 72°C for 30 seconds. All oligonucleotide primer sequences are presented in Table **S1**  Click here for additional data file
Genes (7): POU5F1, PAX6, SOX2, B3GAT1, PROM1, NANOG, GFAP
